Source: Rummagene, which extracts columns of genes from supplementary tables. Genes are given as human symbols even where the study used another organism, and not in the table's order.

Genes (17): FAU HTR1E RPS13 RPS15 RPS16 RPS17 RPS18 RPS19 RPS20 RPS21 RPS23 RPS24 RPS25 RPS26 RPS27 RPS28 RPS29
Column: bmjopen-15-1-s002.pdf-0-

Paper: PMC11784380
